Source: Rummagene, which extracts columns of genes from supplementary tables. Genes are given as human symbols even where the study used another organism, and not in the table's order.

Genes (71): ADA2, ARHGDIA, ATP5MG, ATP6V0C, ATP8B4, BCL2A1, BTK, CALCB, CCR1, CD160, CD3E, CD6, CD96, CHST7, CMA1, COX17, CRTC3, CXCL9, CXCR2, DEFA4, DPEP2, ECT2, ELK4, FAM162A, FCGR2B, FCGR3B, FYB1, GAGE2A, GBP1, GIMAP8, GNLY, HCLS1, HDGFL2, HLA-DRA, HMMR, ICOS, IFIT1, IKBKG, IL2RA, IL3, IL3RA, IL7R, IRF8, ITK, KRT34, LAP3, LTB, LYZ, MEOX1, MYO1F, NCOR2, NFKBIE, NPIPB15, PLAAT4, PLAC8, PPP3R1, PSME1, RASGRP2, RNF149, RPL29, SELE, SLCO3A1, SMS, TCL1A, TIMP2, TNF, TNFRSF10C, TNFRSF1B, TRIB2, TRIM45, VPREB3
Column: Table_2.xlsx-Table_S1-Unnamed_35

Genes (70): AFF3, AIF1, BBC3, BIRC3, BIRC5, BTN1A1, CAMP, CCL19, CCL4, CCR10, CD163, CD22, CD300A, CD4, CD5, CD8B, CD96, CRTAP, CSF2, CTSG, DPP4, EBNA1BP2, EXT2, EZH2, FGL2, FPR2, FPR3, FYN, GPR65, HHEX, HLA-DRB1, IL1A, IL31, IL4R, IL7R, IRF7, ITGB2, JUP, KIRREL3, LAG3, LCK, LCN2, LRP1, LTB4R, METTL21A, MS4A6A, MX1, NCF4, NFKB1, OAS2, PDGFD, PPP3R2, RIPOR2, RPL3, S100A8, SELP, SH2D1A, SLC15A3, SLC31A2, SLC39A8, SYNM, TAP1, TCF4, TLR10, TNFAIP6, TNFRSF13B, TNFRSF4, TPP1, UBASH3A, VWF
Column: Table_2.xlsx-Table_S1-Unnamed_36

Genes (70): ADRB2, ALOX5, AQP9, ARHGAP22, ARRB2, CAT, CCL2, CCR3, CCR7, CD37, CD48, CD53, CD80, CHI3L1, CHP2, CLDN5, CLEC2D, CSF1, CX3CL1, EAF2, EGR1, EGR2, GAB3, GIMAP6, GPNMB, GZMK, GZMM, HLA-DRB3, IFI6, IFNG, IGFBP2, IL3, IL32, IL4R, IL5RA, ITGA9, KCNA3, KIF11, KLRG1, LAMA3, LAX1, LCK, LCN1, LTB4R2, LY86, MPEG1, MX2, NFATC2IP, PSMB10, PSMB9, PTGER2, RELA, RIPOR2, RPL30, RUMY3, S100A9, SAMSN1, SERPING1, SLC19A1, SLC35D2, ST8SIA1, STAC, TBC1D1, TNFAIP3, TOGARAM2, TRA, VCAN, VDAC1, VPREB3, ZBP1
Column: Table_2.xlsx-Table_S1-Unnamed_37

Genes (65): ADGRE1, ALOX5, APBA2, AQP9, C1QA, CASP8, CCK, CCR4, CD37, CD3E, CD3G, CD48, CD68, CDA, COLEC10, CST3, CTNNA1, CTPS1, CXCL1, CXCL9, DGKA, EDNRB, ERG, FANCI, FCGR2B, FCRL2, GIMAP2, GIMAP4, GPR18, HK3, HLA-DRB4, IL21R, IL33, IL6R, IRF8, KCNE3, KIR2DS1, LAMC2, LAT, LCK, LMNB1, LST1, LYN, MNDA, NFAT5, NFKBIA, NPL, OAS2, P2RX5, PARP14, PLAUR, PSMD14, RPL31, RPL32, SH2D1A, SKAP1, SLC25A37, SP140, SPOCK2, SYPL1, TNFAIP2, TNFRSF1A, TRAT1, TSLP, ZNF598
Column: Table_2.xlsx-Table_S1-Unnamed_38

Genes (64): ADGRL4, ADRB2, BCL11B, BPI, BRAF, C1QA, C1QB, CCL1, CCL20, CCR5, CD3D, CD3E, CD7, CEACAM8, CHI3L1, CLIC2, CTNS, CTSF, CXCL10, CXCL9, FBXO5, GIMAP4, GPR183, GZMK, HHEX, HLA-DRB5, HSPB6, IL34, IL7R, IRGM, KIR2DS3, KLRK1, LAT, LRRC17, LST1, LTBP2, LY86, MAD2L1, MERTK, MMP9, MYCBP, NFATC1, NFKBIB, NPL, OAS3, P2RY10, PDCD1, PHLDA1, PLXNA1, RPL32, RTN3, SEMA4D, SLIT2, SPOCK2, SRGN, STAT4, SYNGR2, TBC1D1, TMSB4Y, TNFAIP6, TPP2, TRAF1, TRAT1, ZAP70
Column: Table_2.xlsx-Table_S1-Unnamed_39

Genes (65): ADGRE1, ADGRF5, ADRB2, ANKH, APOBEC3G, BCL11B, C1R, CCL11, CCR6, CD109, CD180, CD27, CD3D, CD84, CSF2, CTSF, CXCL11, CXCL3, CXCR5, DOC2B, FASLG, FGL2, FOXM1, GIMAP5, GPR18, HLA-E, HRH1, HSPA6, IFI30, IL18RAP, IL4, IRF8, JAK3, KIR2DS4, KYNU, LRRC25, LTC4S, LUM, MCM4, MLLT3, MMP14, NFATC2, NFKBIE, NKG7, OASL, OAZ1, PECAM1, PIK3IP1, PLAC8, PLXNA2, PPP3CA, PTGER2, PTPRCAP, RASL11B, RASSF4, RPL34, S100A9, SEM1, SMURF2, SSH2, STAT2, SYK, TMSB4X, TRAT1, ZAP70
Column: Table_2.xlsx-Table_S1-Unnamed_40

Genes (67): ACP5, ADGRA2, AIF1, ANKRD55, BTG1, C1S, CCL13, CCL4, CCR7, CD244, CD27, CD37, CD53, CD81, CD86, CDO1, CXCL12, CXCR2, CYP27A1, EAF2, EGR2, ENC1, GIMAP6, GINS1, GNG11, GPR65, GYPB, GZMA, HCLS1, HLA-F, HMGCL, ICA1, IGSF6, IL1B, IL2RB, IL4R, IL5, ISM2, ITK, KIR2DS5, LILRB4, LSM3, MCM5, MSMB, NEO1, NFATC3, P2RX5, PARP10, PARP12, PCSK5, PLXNA3, PTPRCAP, PVRIG, QPCT, RPL35, S100A8, SELPLG, SKAP1, SMPD3, STAT3, SWAP70, TMPRSS13, TRAT1, TREM1, TRIO, UBASH3A, ZFP36L2
Column: Table_2.xlsx-Table_S1-Unnamed_41

Genes (63): AIM2, ARHGAP25, ATXN2L, BCL11B, BIRC3, C2, CCL14, CCL18, CCR5, CCR8, CD19, CD247, CD3G, CD69, CD86, CD96, CFD, CHI3L1, CHST15, CRTC2, CXCL13, DCD, DCK, EFNA5, F3, GIMAP7, GINS2, HLA-G, IFI30, IL6, IL9R, IRAG2, IRF4, ITGAM, LAT, LILRA2, LILRB2, LST1, LY9, MKI67, MT-ND4, NCR2, NFATC4, OSM, PARP12, PLAC8, PLXNA4, POU2AF1, RBBP4, RGS13, RPL35A, SATB1, SELL, SH2D1A, SIGLEC1, SKAP1, SP100, STAP1, STAT5B, SUN2, TMEM9B, TRIB2, USP47
Column: Table_2.xlsx-Table_S1-Unnamed_42

Genes (62): ACAP1, ACKR1, ADAM28, ADRB2, APOBEC3A, APOBEC3G, B3GALNT1, C1QTNF3, C1orf54, C3, CCR9, CD2, CD37, CD7, CHI3L1, CMA1, CNPY4, CR2, CTSL, CXCL14, DCLRE1B, GBP1, GFI1, GMFG, GMNN, HFE, IL2RB, IL2RG, IL6ST, IL7R, IRF8, ITGAX, ITGB3, LAT, LCK, LCN6, LILRB1, LIME1, MMP1, NODAL, PARP14, PLA1A, PLXNB1, PMAIP1, POU2AF1, RGS13, RHOF, RPL36A, S100A8, SERPINB6, SH2D1A, SIRPG, SKAP1, SLC15A3, SOS1, SSPN, STX7, TCF7, THBD, TMEM37, TYROBP, VIPR1
Column: Table_2.xlsx-Table_S1-Unnamed_43

Genes (64): ADGRE1, ATG4A, BATF2, BIRC3, BRIP1, BST1, C3AR1, C9orf78, CCL15, CCL5, CCR7, CD2, CD40, CD6, CFP, CLEC2D, CRTAM, CXCL16, DHFR, EPHB3, EVI2A, EVI2B, FCGR2C, FCN1, GPR171, HAL, HJURP, ICOS, IL11RA, IL7, ITGB2, KLRG1, LAPTM5, LAX1, LCK, LCP2, LHFPL6, MMP9, MR1, MYBL1, NCF2, OGN, PARP9, PASK, PIK3IP1, PIK3R5, PLA2G7, PLXNB2, RASSF4, RGS1, RIPOR2, RPL37, RUNX2, S100A10, S100A12, SLAMF1, SOS2, STRBP, TEAD4, TLR2, TMEM273, TNFSF14, TPI1, TRIB2
Column: Table_2.xlsx-Table_S1-Unnamed_44

Genes (59): ACP5, ADRA2C, ALOX5, ARHGAP15, BACH1, BANK1, C11orf24, C16orf54, C5AR1, CCL16, CCRL2, CD44, CD48, CD69, CD7, CD96, CXCL17, CXCL8, DUSP2, EIPR1, FCGR2B, FCGR3A, FMNL1, GALT, GPR18, GZMM, HMGB3, HNRNPA2B1, HRAS, HSPA1A, HTN3, IL1B, IL4R, LAIR1, LAPTM5, MYBL2, NMI, PACC1, PCDH8, PHF11, PIK3R1, PLPP1, PLXNB3, PRF1, PTGDR, QPCT, RPL37A, RUNX2, S100A12, SH2D1A, SLAMF8, SP140, SRP9, ST3GAL6, STAT6, TLR4, TLR8, TNFRSF1B, ZEB2
Column: Table_2.xlsx-Table_S1-Unnamed_45

Genes (57): ADGRE3, BACH2, BTLA, CAMP, CAPN2, CCL17, CCL4, CD27, CD40, COL8A2, CSF2, CXCL2, CXCR4, CYTIP, DCK, DUSP2, FCGR2B, FCGR3B, GFPT2, GPR18, GZMK, HESX1, HMMR, HSPA1B, IGFBP4, IL12B, IL4R, IL9, ISG15, ITGA6, KRAS, LAIR1, LAPTM5, LCN8, MAP4K1, MNDA, MXD1, NEK2, NFE2, PDGFRL, PIK3R2, PLXNC1, PML, PRKCE, PSMB9, PTPN7, RNASE6, RPL38, RTKN2, SIRPG, SLA, SLC7A7, SLFN13, STAP1, TLR2, TMEM106A, TMEM154
Column: Table_2.xlsx-Table_S1-Unnamed_46

Genes (53): ACAP1, ADAMDEC1, ALKBH7, ALOX5AP, BLK, BST2, CASP1, CCL18, CCR5, CD1B, CD300A, CD7, CD96, CEACAM5, CMKLR1, CXCL3, CYP27B1, DNM1, FOXP3, GPR18, GZMA, GZMK, HCST, HSPA1L, IRF8, KLHL6, KLRG1, LCP1, LCP2, LILRB4, NFE2, NRAS, NUSAP1, OLAH, PCLAF, PER1, PIK3R3, PLXND1, PRF1, PSMB9, PTGER2, PTPN7, QPCT, RALGPS2, RASGRP2, RORA, RPL39, SOCS1, STAG3, TMCC3, TNFRSF1A, TXK, TXLNA
Column: Table_2.xlsx-Table_S1-Unnamed_47

Genes (54): ADGRE2, AIM2, ALOX5, ARHGAP45, BIRC3, CASP4, CCL19, CCR10, CD22, CD300A, CD33, CD3G, CD70, CNTFR, CST7, CXCL5, CYP27B1, DOCK10, DPP7, ETS1, FOS, GPC4, GTSE1, HLA-E, HSPA2, IL18R1, IRF1, ITGB2, KIF11, LCP2, LIPA, LST1, MNDA, MSN, NCR1, PFKFB3, PIK3CA, PIM2, PTAFR, PTGDR, PURB, PYHIN1, RAC1, RNF213, RPL4, SAMHD1, SIT1, SKAP1, SLAMF7, SRGN, ST14, TM7SF3, TRAF3IP2, ZAP70
Column: Table_2.xlsx-Table_S1-Unnamed_48

Genes (57): ACAP1, ALOX5, ASGR2, BCL2A1, CCL2, CCL4, CD244, CD4, CD40, CD53, CELA1, CFHR3, CPVL, CRHR1, CTLA4, CXCL6, DNASE1L3, DPYSL2, ETV7, GINS2, GPR174, GPR65, HSPA4, HVCN1, IL15RA, IL2RA, IRF8, ITGAX, JUN, KIF14, LILRB2, LY96, MAP4K1, MS4A6A, NCR3, NOD2, PIK3AP1, PIK3CB, PIK3IP1, PITX1, PRKCB, PTGER2, PTPRC, PVRIG, PXN, RNF144A, ROBO1, RPL5, RSAD2, RUNX1, SIT1, SSU72, TLR2, TNFRSF10C, TPD52, TPM1, TXK
Column: Table_2.xlsx-Table_S1-Unnamed_49

Genes (54): BACE2, BCL2A1, CAMK4, CARD11, CCL20, CD5, CD69, CD7, CLEC4A, CRHR2, CRTAM, CXCL9, DEFB106A, DUSP14, DUSP22, FCER1G, FLVCR2, GPR171, GPR18, GPR65, HLA-DRB1, HSPA5, HYLS1, ICOS, IGSF6, IL10RA, IL7R, IRAG2, IRF8, KIF15, KIR2DL4, LAIR2, MAN2B1, NR4A3, P2RY14, PIK3CD, PLAT, PLEKHG3, PLK1, PML, RGS10, ROBO2, RPL6, RTP4, RUNX3, SAMSN1, SERP2, SSPN, TLR1, TLR2, TNFRSF13B, TNFRSF17, TSPAN7, VEGFC
Column: Table_2.xlsx-Table_S1-Unnamed_50

Genes (53): BCL10, C5AR1, CCL21, CCL5, CCN1, CCND2, CD247, CD48, CLEC2D, CLEC4A, COL8A1, COPS3, CRIM1, DGKA, DNAJB1, DPEP2, DUT, ERCC6L, FLVCR2, GFI1, GIMAP4, GNG7, GZMA, HAUS1, HSPA6, IL10RA, IL4R, INPP5D, KIF18B, LAIR2, MAN1B1, MFSD1, MNDA, MX2, NIBAN1, NPIPB15, P2RY13, P2RY14, PENK, PIK3CG, PNLIPRP2, PSME1, PTGDS, RENBP, RETREG1, RGS1, RHOC, RIPOR2, ROBO3, RPL7, SAMD9, SRGAP2, TIMP3
Column: Table_2.xlsx-Table_S1-Unnamed_51

Genes (52): AHCYL2, AKT3, APOBEC3G, BIRC3, BPIFC, CCL22, CCL4, CCL5, CCL8, CCND3, CCR7, CD22, CD68, CLEC2D, CRLF1, DEFA1, EBNA1BP2, EGR2, ETV3, FCMR, FCRL3, GZMM, HLA-DQA1, HSPA8, IL12RB1, IL16, IL4R, KIF20A, KLRC4, MALT1, MNDA, NCAPG2, NUP93, PLA2G7, PLOD2, PPBP, PTPRC, RALGPS2, RBMS1, RPL7A, RXFP3, S100A8, SAMD9L, SAMSN1, SPIB, TBX21, TIAM1, TMEM74B, TXK, TYR, WNT8B, ZAP70
Column: Table_2.xlsx-Table_S1-Unnamed_52

Genes (54): ADGRE2, AKT1, APOL3, AQP9, CCL13, CCL23, CD1D, CD37, CD3D, CD3G, CD40, CD5, CD6, CD86, CEP55, CHUK, CRLF2, DEFA3, EEF1E1, ERLEC1, FASLG, FCGR2B, FCRL5, GZMB, HLA-DOB, HSP90AA1, IDO1, IGFBP3, IL10RA, IL18RAP, IL23A, KIF2C, MMD, MMP12, MS4A4A, NCR3, NIPSNAP3B, PIP, PLCG2, PTGIR, PTPRCAP, RASGRP1, RPL8, SAA4, SHISA5, SNRPE, SPI1, STAT1, SYK, THBD, TNFSF8, TRIB2, XCR1, ZAP70
Column: Table_2.xlsx-Table_S1-Unnamed_53

Genes (54): AKT2, BPIFB6, CCL18, CCL2, CCL24, CD1E, CD2, CD37, CD38, CHI3L2, CLEC2D, CRLF3, DEFA5, EIF4EBP1, EOMES, FANCI, FCER2, FCMR, GASK1A, GPR65, HAVCR1, HSP90AB1, IFITM1, IKBKB, IKZF1, IL7R, ITGA6, KIF4A, LCP2, MECOM, MS4A3, MS4A7, MYB, NCR3, NSG1, OSBPL3, PLAAT4, PLEKHF1, POLD4, PRF1, PSG2, PSMB8, RALGPS2, RHOA, RPL9, SELL, SIGLEC1, SIRPG, SIT1, SLAMF8, SP140, TGOLN2, TNFRSF17, ZFP36L2
Column: Table_2.xlsx-Table_S1-Unnamed_54

Genes (51): BACH2, C3AR1, CCL19, CCL25, CCL8, CD2, CD28, CD8A, CD96, CENPN, CSF1R, CXCR6, DEFB1, EIF4G1, EPHB4, GSK3B, GZMK, HJURP, ICAM1, IFIT5, IGSF6, IKBKG, IL12RB2, IL4R, ITGAL, KLRC3, LAT, LEAP2, LILRA2, MAD2L1, MAP4K1, MSR1, P2RX1, PBXIP1, PGGHG, PLA2G7, RAB43, RASGRP3, RPLP0, SATB1, SELENBP1, SIT1, SLC2A6, SNX2, SP110, SPOCK2, TBX21, TGFB2, TGFBR1, TSPAN33, VAT1
Column: Table_2.xlsx-Table_S1-Unnamed_55

Genes (53): ADGRE2, C11orf24, CCL26, CD180, CD27, CD3D, CD6, CD7, CDK20, CLEC2D, CLEC7A, CSF2RA, CXCL11, CXCR3, CYP27A1, DEFB103A, EMP2, EPHX1, GPR183, GZMK, HK3, HLA-DRA, IFNA1, INPP5D, ITGB2, ITK, MCM10, MMP1, MMP25, MXD1, MYO1F, NCR3, NFKB1, PARP1, PASK, PLCG1, PSG2, PTPRC, PXN, QPCT, RPLP2, RUNX3, SELL, SFTPD, SKAP1, SLAMF1, SNX10, SPOCK2, STAT1, TBX21, TES, THBS1, TSPAN2
Column: Table_2.xlsx-Table_S1-Unnamed_56

Genes (52): AIF1, APOL3, BCL11B, BTN3A2, CCL27, CD22, CD38, CD3E, CD40, CD96, CSF2RB, CST7, CXCL10, CXCL9, DEFB104A, DEPDC1, DHRS11, ENO1, FCGR3A, GGH, GLIPR1, GPR183, GPR65, HK3, HLA-DPB1, HSD17B11, ICAM1, ICOS, IFNA2, IL18R1, KLHL6, KLRG1, LCN9, LILRB2, MCM2, NCKAP1L, NOD2, NPIPB15, PAK1, PEA15, PLCG2, PTGER2, RELA, RNASE6, RPS10, SELL, SH3KBP1, SIT1, SMC6, STAT2, TEC, TLR2
Column: Table_2.xlsx-Table_S1-Unnamed_57

Genes (48): ADGRG3, AMPD3, ATP8B4, BPIFB2, CCL28, CCR5, CD3G, CD4, CD69, CD72, CNR2, CR2, CSF3R, CTLA4, EGR2, EPHB1, FIRRM, GMFG, HCLS1, HLA-DPA1, HUNK, IFITM1, IFNA4, IL33R, KLRB1, KLRD1, LAMP3, MCM4, MSC, MTA1, NFKBIA, NPL, PFKP, PLA2G7, PRKCQ, PTPRCAP, PVRIG, RASGRP2, RGS1, RPS11, SAMSN1, SH3BP2, SLAMF1, SMAD3, SMOX, TAP1, TEC, UGT2B17
Column: Table_2.xlsx-Table_S1-Unnamed_58

Genes (50): ADAM28, ADAMDEC1, CCL3, CCL4L1, CD247, CD72, CENPN, COL5A3, CST7, CX3CR1, EDN1, EGR2, F10, FARSA, FLT3LG, HLA-DOA, HLA-DOB, HPSE, IFNA5, IFNGR2, IGH, IL1B, IL6, IRF8, LCP1, LYAR, MCM6, MNDA, MYO1F, NCF2, NFKBIB, NR1H3, PASK, PBXIP1, PIK3CA, PRKCI, PTGDS, PTGIR, PTPN6, RPS13, RTP4, SECTM1, SLC7A7, TBX21, TCN1, THBS2, TNFRSF1B, TRAFD1, TRIB2, ZIC2
Column: Table_2.xlsx-Table_S1-Unnamed_59

Genes (51): ALPL, APOBEC3A, APOBEC3G, ARHGAP15, BAG1, CCL1, CCL18, CCL3L1, CCR2, CD6, CISH, CLEC7A, CRTAM, CST7, CTSS, CXCR3, EDN2, EIF2AK1, F3, FRMD4A, GPR18, HLA-DMB, IFNA6, IGL, IL1B, LAT, LILRB3, LY86, LYN, MELK, MMP17, MSC, NFKBIE, NPL, PBK, PBXIP1, PIK3CB, PLA2G7, PRKCA, PTGER2, RGS1, RPS14, SH2D1A, SKAP1, SLC2A5, SLC35B3, TC2N, TFPI2, TMSB4X, TRIM21, TSPAN31
Column: Table_2.xlsx-Table_S1-Unnamed_60

Genes (45): ADGRE2, CD1B, CD28, CD59, CD7, CEACAM3, CENPW, CORO1A, CXCR4, EDN3, FABP3, FCGR2B, FCGRT, GPR65, HDC, HLA-DMA, IFNA7, IL21, IL4R, KIF15, KLRK1, MAP4K1, MKI67, MPP1, NR4A3, PCCA, PGLYRP1, PIK3CD, PIK3IP1, PLEKHO2, PLXDC1, PRSS1, RPS15, SAMSN1, SLC2A1, SOCS1, SRSF2, TAP1, TBXAS1, TFEC, TLR8, TNFRSF4, TRAF3IP3, TRIM22, UBASH3A
Column: Table_2.xlsx-Table_S1-Unnamed_61

Genes (48): ANXA4, BIN2, CCL3L3, CCR5, CD5, CD8A, CD96, CFP, CIAPIN1, CLEC2D, CST7, CXCR5, DHX58, DVL3, FADS1, FGF10, HCLS1, ICOS, IFNA8, IGSF6, IL4R, IRAG2, KLRG1, KYNU, MAP4K1, MND1, MOCOS, NLRC3, NTRK1, PIK3CG, PKM, PRKCI, PTGER2, RASGRP3, RPS15A, SCPEP1, SEM1, SH2D1A, SLA, SLC25A27, SPARCL1, SPOCK2, TBC1D12, TCL1A, TRIM5, TUBA4A, WARS1, ZC3HAV1
Column: Table_2.xlsx-Table_S1-Unnamed_62

Genes (49): ACTR3B, ANAPC16, BIN2, BIRC3, CCL4, CCL8, CD1C, CD37, CD3G, CD40LG, CD8A, CD8B, CHST15, CLEC2D, CXCR6, FADS2, FGF2, FGL2, GPR18, HAVCR2, IFNA10, IRAG2, KLRG1, LY9, MTFR2, PARVG, PIK3R5, PIM1, PLA2G7, PLCG2, RAP1GAP2, RHOB, RPS16, RUBCNL, SAV1, SH2D1A, SIT1, SKP1, SLAMF8, SLC22A3, SLC7A7, SNX10, SYK, TMSB15A, TP63, TRA2B, TRAT1, UBE2L6, VNN2
Column: Table_2.xlsx-Table_S1-Unnamed_63

Genes (46): ACKR3, BIRC3, BST2, CCL20, CCL4L1, CD14, CD1A, CD28, CD7, CDA, CHST15, COL6A3, CRTAM, FCGRT, GPR65, GREM2, HTN3, IFNA13, ITK, KIR3DL2, LIME1, LST1, MYBL2, NCAPG, NCKAP1L, PER2, PIK3IP1, PIK3R1, PIK3R5, PRKCB, PRKCH, PSTPIP1, PTGIR, RNASE6, RPS17, S100B, SDCBP, SKAP2, SLC15A3, SPC25, SWAP70, TNFRSF4, TRAT1, UMPS, USP18, ZBED2
Column: Table_2.xlsx-Table_S1-Unnamed_64

Genes (48): AIF1, APOBEC3G, APOC1, AQP9, BST1, CCL4L2, CD19, CD2, CD300A, CD6, CD72, CD86, CLEC7A, CXCL8, CYSLTR1, DAPK2, DLX4, FDPS, GAB3, GNLY, HCLS1, IFITM1, IFNA14, KIR2DS4, LAG3, MRTO4, NCAPG2, NCOR2, NOTCH2, NPL, PASK, PIK3IP1, PIK3R1, PIK3R2, PRR5L, PSTPIP1, RAD21, RPS18, RYR1, S100A13, SIDT2, SLC31A2, SORL1, SPAG9, STXBP3, VNN1, XAF1, ZAP70
Column: Table_2.xlsx-Table_S1-Unnamed_65

Genes (45): APOL3, BSG, CCL5, CCND2, CD1E, CD3D, CD3E, CD3G, CD52, CD86, CIITA, CXCL14, CYSLTR2, DHRS7, FLNC, FYB1, IFNA16, IL18R1, KLRB1, LECT2, LST1, LTC4S, LY9, MS4A1, NDC80, NPL, NUDT15, PDE9A, PIK3R2, PIK3R3, PTPRCAP, RFC3, RPS19, RUNX3, S100A6, SELL, SHMT2, SLCO2B1, SPIB, STX7, THUMPD2, TLR8, ZBTB10, ZC3HAV1, ZNFX1
Column: Table_2.xlsx-Table_S1-Unnamed_66

Genes (43): ACKR1, APOBEC3G, AZU1, CASP1, CCL7, CD22, CD247, CD5, CPA3, DDAH2, DEFB119, FBXO30, FMNL1, FTL, FYCO1, FYN, IFNA17, IL7R, LAG3, LEF1, MMP11, MS4A6A, NCKAP1L, NEK2, PDE4D, PF4, PGM2, PIK3IP1, PIK3R3, PMEPA1, PVRIG, RASGRP2, RFC4, RPS2, SAMSN1, SH3BP5, SIRPG, SNX10, STX2, TMCC2, TNFRSF4, TRIB2, VNN2
Column: Table_2.xlsx-Table_S1-Unnamed_67

Genes (41): CCL8, CCND2, CD27, CD38, CD3G, CD48, CD7, COL1A2, CR1, DBNDD1, DEFB107A, DHX58, EDNRA, FGL2, GABARAPL1, GPR171, HAPSTR1, IFNA21, IL4R, LILRA4, NUF2, P2RY14, PCYT2, PF4V1, PIK3CA, PTGIR, PWWP3B, RASSF5, RPS20, RRM2, S100A12, SELPLG, SETBP1, SHC2, SIGLEC10, SIT1, SPI1, STK4, THEMIS2, TNFSF15, TPSAB1
Column: Table_2.xlsx-Table_S1-Unnamed_68

Genes (43): AIM2, ATP8B4, BCL7A, CCND2, CD1A, CD28, CD320, CD33, CD40LG, CD8A, CLEC4M, CLIC2, COL23A1, CPQ, DEFB105A, EBI3, EDNRB, FGD2, GABBR1, IFNG, IL32, ITPR1, LAIR2, LIME1, LYZ, NCAPG, NUSAP1, PCSK5, PIK3CB, PLAU, PLEKHG3, PRKN, RCSD1, RPS21, RSAD2, SEC31B, SEMA4B, SHC4, SIRPG, SNRPB, STK38L, TBXAS1, ZYX
Column: Table_2.xlsx-Table_S1-Unnamed_69

Genes (43): ACAP1, ACHE, ANKRD55, APOL3, BIRC3, CD19, CD3G, CD40LG, CD52, CD80, CD8B, CLEC2D, CTSW, CYTIP, EGFR, ETS1, FERMT3, FLT3LG, GATM, GPNMB, IFI27, IGH, KIR2DL1, KLRC3, MNAT1, NPM2, OIP5, PAG1, PGLYRP1, PIK3CD, PPBP, PRR5L, RCSD1, RGS18, RND3, RPS23, SEL1L3, SERPIND1, SHC3, ST3GAL6, STEAP4, STIL, TLR8
Column: Table_2.xlsx-Table_S1-Unnamed_70

Genes (41): ANKRD55, CAMP, CCL18, CCR2, CD19, CD3E, CD70, CD86, CLEC4A, DEFB129, ENG, FCER1G, FFAR2, FRMD8, GAB3, GGH, HLA-DOA, HOXB13, IGSF6, ITK, KIR2DL2, LTB, MS4A1, NCF2, NUP35, OPTN, PARPBP, PIK3CG, PYGL, RHOH, RPS25, SCRN1, SELL, SH2D1A, SHC1, SKP2, SLAMF1, SRGN, SULT1C2, THBS1, TMEM140
Column: Table_2.xlsx-Table_S1-Unnamed_71

Genes (40): ADA2, AKT3, BBS12, CCR3, CD27, CD33, CD3D, CD40LG, CD86, CDKN2A, CLEC7A, DEFB127, DISC1, DPP4, EPOR, FAM78A, FNBP1, GLS, GRB2, HLA-F, ICAM3, IFT25, KIR2DL3, LILRB2, LY86, LY9, MED13L, OLAH, PBK, PPP6R1, PROK2, RHOG, RPS27A, SASH3, SAV1, SIK1, SLAMF1, SOX11, SQOR, TNFAIP2
Column: Table_2.xlsx-Table_S1-Unnamed_72

Genes (36): AIM2, AKT1, APOL3, C1orf54, CCL14, CD37, CD38, CD8A, CER1, DUSP2, ESR1, EVI2B, GNG11, GZMM, HLA-B, ICAM1, IL18, KIR2DL4, NSG1, PCNA, RNASE2, RPS28, S100P, SAMD9, SH2D1A, SLC15A3, SLC45A4, SOS1, SPTLC2, SQLE, STAT4, SULF1, TIGIT, TNFRSF1B, VAV1, ZNF207
Column: Table_2.xlsx-Table_S1-Unnamed_73

Genes (35): AKT2, AURKA, B2M, C9orf40, CD27, CD37, CD38, CD3G, CGA, CREB5, DICER1, DLEU7, ESR2, EVI2A, GLRX, GPLD1, HLA-E, ID3, KIR2DS1, LAMA4, LEF1, MAN1C1, MMP25, NR4A2, PLK4, RPS29, RUBCNL, S100A7, SAA1, SIRPG, SOS2, SPRR1B, SYT17, TNFSF13B, TNIP3
Column: Table_2.xlsx-Table_S1-Unnamed_74

Genes (34): ABI3BP, ACP5, C1orf54, CD160, CD244, CD247, CYTIP, DEFB104A, DOCK2, DVL1, EGR2, ENTPD1, ESRRA, EVI5L, GSN, GZMB, HRAS, IPO4, ITM2A, KIR2DS3, MAP3K8, METRNL, NPTXR, POLE2, REPS2, RPS3, RRAS2, SAA2, SLA, SP140, SPRED1, TAF2, TRPV2, XK
Column: Table_2.xlsx-Table_S1-Unnamed_75

Genes (35): CD2, CD40, CD69, CGB1, CYTH4, DEFB126, EGFL6, ESRRB, FARSB, FCER1G, FCGR2B, H2AZ1, HESX1, KIR2DS4, KRAS, MAP3K14, MAP7D1, MMP25, NPDC1, P2RX5, PAK2, POLQ, RETREG1, RFX5, RNF141, RPS3A, SBDS, SEMA4D, SP140, SPINT2, STX3, TARS1, TRIB2, TUBB6, TYMP
Column: Table_2.xlsx-Table_S1-Unnamed_76

Genes (35): ACP5, ADGRE5, AIF1, BTN3A2, BUB1B, CCR2, CD47, CD79A, CGB2, CYBB, DDR1, DEFB106B, EIF4G1, ESRRG, FLVCR2, HAS2, ITGB2, KIR2DS5, LAIR2, LCP2, NOL4L, NRAS, PDCD1, PSMB3, PTTG1, RASGRP2, RNASE6, RPS5, SEMA3A, SP140, TARP, TCF7, TIPARP, TRAF3, TYROBP
Column: Table_2.xlsx-Table_S1-Unnamed_77

Genes (35): ACAP1, APOBEC3G, ARAF, BTN3A3, CCL5, CD48, CGB5, COL14A1, COL6A1, CTLA4, DEFA1, DEFB104B, FGFR1, FYB1, HDAC5, HK3, KIR3DL1, LY86, NELL2, P2RY14, PLEKHF1, RAB8A, RACGAP1, RGS22, RIPK2, RPS6, SEMA3B, SKA1, SLCO5A1, SOS2, TASL, TBC1D10C, TK1, TOMM40, VSIG4
Column: Table_2.xlsx-Table_S1-Unnamed_78

Genes (31): ADGRE1, BRAF, CASP1, CD53, CGB7, CHD7, CTSS, CXCR6, DCANP1, DEFB107B, DYSF, FGD1, FGFR2, GZMM, HECA, IL18, KIR3DL2, LAIR1, MFSD11, NBPF14, PKM, PTPN6, RAD51, RASGRP3, RHOH, RIPOR2, RPS7, SEMA3C, SORL1, TMPO, TNFRSF9
Column: Table_2.xlsx-Table_S1-Unnamed_79

Genes (31): A1CF, APOBEC3B, C16orf54, CBLC, CD1C, CD69, CDK18, CGB8, CSF1R, EFNA1, FGFR3, FYB1, GPR18, HMGB1, IFI30, KLRC1, NAP1L5, NCOR2, PGGHG, PGLYRP3, PLAUR, RAD51AP1, RAF1, RHOBTB2, RPS8, SEMA3D, SORBS2, SYT1, TOP2A, VCAN, VNN2
Column: Table_2.xlsx-Table_S1-Unnamed_80

Genes (28): BTLA, CBL, CD72, CHGA, CLEC4A, FGFR4, GSPT1, HMGCS1, IL18R1, JCHAIN, KLRC2, MARVELD2, MICA, MYBL1, NAP1L5, NIBAN3, P2RX1, PGLYRP2, PHLDA2, RASGRP1, RGS13, RPS9, RRM1, SEMA3E, SOD2, TNFSF13B, TRAF3IP3, TREM1
Column: Table_2.xlsx-Table_S1-Unnamed_81

Genes (26): CBLB, CCRL2, CD74, CD86, CHGB, FGFRL1, HMGN2, JAML, KLRC3, LPAR6, LST1, MCM3, MICB, MPP7, MS4A6A, NDE1, PGPEP1, RFX5, RPSA, RRM2, S100A10, SCRN1, SEMA3F, SOCS6, TRAT1, TTK
Column: Table_2.xlsx-Table_S1-Unnamed_82

Genes (23): ACAP1, CD79A, CD84, CKLF, DHFR, DNAL4, FGR, FLT1, ID2, IL2, KLRD1, LRP8, MAK, MATN2, RCSD1, RGMA, S100A2, SEMA3G, SHCBP1, SLC15A4, SNX24, TAP2, ULBP3
Column: Table_2.xlsx-Table_S1-Unnamed_83

Genes (23): ADA2, ADAMTS9, CD74, CD79B, CLCF1, DEFB125, DSCC1, FLT3, ID3, IL4, LTA, MARCKS, MLLT3, NPL, NR4A2, RALGPS2, RNF41, SEMA4A, SKA1, SNX2, TAS2R38, TREML2, ULBP2
Column: Table_2.xlsx-Table_S1-Unnamed_84

Genes (25): CD68, CDKN2D, CIITA, CLEC11A, DEFB123, E2F8, FLT4, GPR183, ID2, IDI1, IL5, MEN1, NPIPB15, PLEK, PLEKHG3, RALGPS2, SEMA4B, SLFN5, SMC2, SNAPC3, SNRPD2, SNX10, TENM2, UBASH3A, ULBP1
Column: Table_2.xlsx-Table_S1-Unnamed_85

Genes (24): BTNL8, CCL5, CCNG2, CD53, CDS1, CMA1, DEFB105B, DUSP6, FPR1, H2AZ1, IFRD2, IL10, KLRK1, MATN2, MICA, RALGAPB, SEMA4C, SHCBP1, SLF1, SPC25, TOB1, TYMP, UXT, VPS18
Column: Table_2.xlsx-Table_S1-Unnamed_86

Genes (23): CACHD1, CD28, CD4, CD52, CDK2, CMTM1, CYBB, DEFB132, FPR2, HCST, IDO1, IFNG, IGBP1, IL2RB, MAST4, MICB, PTPRC, RAB30, SEMA4D, SLC7A5, SLC9A6, ST14, STIL
Column: Table_2.xlsx-Table_S1-Unnamed_87

Genes (23): ANP32E, BPIFB3, BRD4, CD37, CD48, CMTM2, CSF2, CTSC, CYTIP, FPR2, GNPTAB, GUF1, IL1R1, MAPKAPK5, NCLN, NFYA, NHERF1, PDE9A, PSEN2, S100A11, SEMA4F, STMN1, TPSAB1
Column: Table_2.xlsx-Table_S1-Unnamed_88

Genes (22): CD244, CD33, CHIT1, CMTM3, ELSPBP1, FSHR, IL6ST, KIF18A, LCN12, MAP7D1, NFYB, PLEKHO1, PRKCE, REC8, SEMA4G, SLC1A3, SLC7A7, STING1, TCF19, TNF, VCF1, ZWILCH
Column: Table_2.xlsx-Table_S1-Unnamed_89

Genes (21): CD300LF, CDC7, CDK4, CLIC2, CMTM4, DOCK9, DYNLT1, GALR2, HCK, IL7R, MAN1C1, NFYC, PGLYRP4, PPM1D, PPP3CA, PRICKLE1, RNASE6, SEMA5A, SLC6A8, TK1, ZBED2
Column: Table_2.xlsx-Table_S1-Unnamed_90

Genes (20): CCR1, CCR5, CDC45, CMTM5, GALR3, IMP4, LGMN, LRRC2, MAL, NPC2, PPP3CB, PRCP, RAC1, RASGRP1, S100A11, SEMA5B, SLC25A40, SLC43A3, STAP1, TOP2A
Column: Table_2.xlsx-Table_S1-Unnamed_91

Genes (21): AOC1, ATP6V0A1, C3AR1, CARD11, CCR5, CHPF, CMTM6, FKBP8, GCGR, INSIG1, LYAR, PDK1, PPP3CA, PPP3CC, PSMB8, RAD54L, RHOC, S100A5, SEMA6A, SLC39A8, TPX2
Column: Table_2.xlsx-Table_S1-Unnamed_92

Genes (20): C3AR1, CCR6, CCT5, CMTM7, GHR, HMBOX1, IPO4, LTBP4, PIK3CG, PLCG1, POU2F2, PSMC1, PTGER2, RGS20, S100A3, SEMA6B, SLC38A6, TRIP13, TTF2, VPS53
Column: Table_2.xlsx-Table_S1-Unnamed_93

Genes (21): C1QC, CCR7, CMTM8, DAPK1, GHRHR, GRINA, ITGA6, LCP2, LRIG1, PDIA4, PIR, POU2AF1, PPP3R1, PRKCQ, PSMC2, RFX3, S100A1, SEMA6C, SLC36A1, TMC5, TTK
Column: Table_2.xlsx-Table_S1-Unnamed_94

Genes (21): ACTL6A, ALOX5AP, BAALC, C1QB, CMKLR1, CNTF, DEFB128, GHSR, IDH2, ITPKB, LPIN2, MOB3B, NCOR2, POLD4, PPP3R2, PSMC3, RORA, SEMA6D, SLC31A2, SNRPA, TYMS
Column: Table_2.xlsx-Table_S1-Unnamed_95

Genes (20): AKTIP, APOLD1, C1QA, CHP2, COL4A1, CORT, CSF1R, DEFB108B, GGH, GIPR, IL13RA1, JAG1, KDM4B, LPAR6, PNOC, PSMC4, RBM14, SEMA7A, SLC2A5, UBE2C
Column: Table_2.xlsx-Table_S1-Unnamed_96

Genes (20): APOE, BLTP1, BTK, CCNA2, COL4A3, CORO1C, CRH, GLP1R, HCAR2, HTN1, LPAR2, NELL2, NFAT5, PDLIM7, PMEPA1, PSMC5, SLC29A1, SLIT1, UHRF1, VMP1
Column: Table_2.xlsx-Table_S1-Unnamed_97

Genes (20): APOC1, BIN2, CCNB1, COL10A1, CSF1, GLP2R, KIT, LINS1, LMBR1L, NFATC1, PITPNC1, PLEK2, PMAIP1, PSMC6, SLC20A1, SLIT2, SPACA1, SPEG, TCL1A, ZWILCH
Column: Table_2.xlsx-Table_S1-Unnamed_98

Genes (19): ARHGAP9, BCL2L1, CD52, COL11A1, CSF2, GNRHR, KLHL5, LIMA1, LPIN2, NFATC2, PLPP5, PRC1, PSMD1, RAB30, S100A7A, SLC1A3, TNC, TPM3, ZWINT
Column: Table_2.xlsx-Table_S1-Unnamed_99

Genes (19): ARHGAP30, CCNB2, CORO1C, CSF1R, CSF3, DEFB118, GARIN1B, GPER1, LDB1, LEPROTL1, LHFPL2, NFATC3, PLEKHO1, PSMD2, RTKN2, SEMA4B, SLC18B1, SLC25A44, TYMP
Column: Table_2.xlsx-Table_S1-Unnamed_100

Genes (19): ANKIB1, ARHGAP25, C1orf54, CCNE2, COLEC12, CSF2RA, CSH1, DENND5B, ERLIN1, FHIT, GPR17, LDLR, LEF1, NFATC4, PLEKHF2, PSMD3, SLC11A2, TNS4, XCL1
Column: Table_2.xlsx-Table_S1-Unnamed_101

Genes (18): APBB1IP, ARHGEF3, CSF2RB, CSH2, EXO1, GNB2, GPR32, IKZF1, LDHB, LIPA, PAICS, PDE4D, PLCG2, PRKCA, PSMD4, SKAP2, TMSB4Y, XCL2
Column: Table_2.xlsx-Table_S1-Unnamed_102

Genes (19): AOAH, AURKB, CSHL1, CSK, DEFB131A, GPR33, HSPA1A, IGH, LDHA, LMNB2, OSR2, PIK3C2B, PRKCB, PSMD5, SH2B3, SIRPA, SLC39A8, TPRKB, UVRAG
Column: Table_2.xlsx-Table_S1-Unnamed_103

Genes (18): AIF1, CSNK1A1, CSPG5, DEFB134, LCP2, LOXL2, LRR1, PIK3AP1, PRKCG, PSMD7, PTGDR2, PTTG1, SELPLG, SHMT1, SKA2, TIAM2, TSPAN3, WIPF1
Column: Table_2.xlsx-Table_S1-Unnamed_104

Genes (18): ADAP2, C5AR2, CSF3R, CSRP1, CTF1, DEFB130A, LCK, LPIN1, MYBL1, PARP14, PEA15, PSMD8, RUBCNL, SH2D1B, SHBG, SYNE2, TMEM139, TRIP13
Column: Table_2.xlsx-Table_S1-Unnamed_105

Genes (17): ADGRE5, CCBE1, CCN2, CD46, CST3, CTSZ, DEFB124, HNF4A, KIF23, LAT, LEPROTL1, LRIG2, PCCA, PSMD10, SH2D1A, SH3BP2, SH3BP5L
Column: Table_2.xlsx-Table_S1-Unnamed_106

Genes (17): ADA2, APOBEC3B, BRCA2, BUB1B, CTLA4, CTSG, DEFB121, HLA-DPB1, HNF4G, IFNGR1, KLRK1, LRP1, NFE2, PAX5, PSMD11, SH2B3, TAFA4
Column: Table_2.xlsx-Table_S1-Unnamed_107

Genes (17): ACTN1, BMPER, CELF2, CHI3L2, CTSG, CX3CL1, DEFB116, F5, HTR3A, IFNGR2, KLRG1, LSM3, MTFR1, PARP14, PSMD13, SAR1A, SGPL1
Column: Table_2.xlsx-Table_S1-Unnamed_108

Genes (17): AQP3, CTSH, CXCL1, DEFB115, ESPL1, FPR3, HTR3B, IFNA1, KLRB1, LSM4, PALM2AKAP2, POLR3K, PSME1, S100P, SGMS1, YPEL4, ZYG11B
Column: Table_2.xlsx-Table_S1-Unnamed_109

Genes (17): CTSS, CXCL10, DEFB114, DLGAP5, FYB1, GSAP, HTR3C, IFNA2, JAKMIP1, JAKMIP3, LSS, MRPS28, OSBPL10, PRKCQ, PSME1, SGK1, TALDO1
Column: Table_2.xlsx-Table_S1-Unnamed_110

Genes (16): ARHGAP45, BLK, CDK1, CTSW, CXCL11, DEFB113, HTR3D, IFNA4, ITPKB, LUM, NAGA, NUP107, ODC1, PSME2, RSU1, SETDB2
Column: Table_2.xlsx-Table_S1-Unnamed_111

Genes (17): CLIC4, CXCL12, CYBA, CYTIP, DEFB112, GPSM3, HTR3E, IFNA5, ITM2A, KRT6C, LYAR, MELK, NUP88, PSME2, SAP30, SERPINE2, TUBG1
Column: Table_2.xlsx-Table_S1-Unnamed_112

Genes (16): C3AR1, CXCL13, CYBB, DEFB110, GINS1, HUWE1, IFNA6, IFNAR1, ITK, MAF, NKG7, PNN, RELB, SERPINB8, TSEN54, ZNF713
Column: Table_2.xlsx-Table_S1-Unnamed_113

Genes (16): CDC6, CXCL14, CYLD, FAM167A, IFNA7, IFNAR2, ITGA6, MAN1A1, NAA50, NFKBIE, RFX5, SERPINB1, SIMC1, SOCS3, TM4SF1, TMSB15B
Column: Table_2.xlsx-Table_S1-Unnamed_114

Genes (14): CDC20, CXCL16, CYP11A1, DAPP1, GABARAPL1, IFNA8, IFNGR1, INPP4B, MAP3K8, NCF4, RFC3, RFXAP, SPDYE8, TMCC2
Column: Table_2.xlsx-Table_S1-Unnamed_115

Genes (14): C15orf62, CXCL17, DGKA, FIG4, IFNA10, IFNGR2, INPP4A, MAPRE1, MYL6, NCAPD2, NCF1, S100Z, SLC10A2, VNN2
Column: Table_2.xlsx-Table_S1-Unnamed_116

Genes (15): CXCL2, DBN1, FYN, IFNA13, IGF1R, IL7R, KIF14, MAVS, MBP, MCM7, MUC5B, RIPK2, SEMA6A, SRGAP2, TAP1
Column: Table_2.xlsx-Table_S1-Unnamed_117

Genes (14): ATP1A1, CXCL3, DNASE1L3, FCGR2B, IFNA14, IGF2R, IL6ST, MAGOHB, MCM3, NAP1L1, PDK1, PIMREG, SELPLG, TAP2
Column: Table_2.xlsx-Table_S1-Unnamed_118

Genes (15): ADGRG6, BCL7A, CXCL5, DNMT1, DUSP16, FAM89B, IFNA16, IL10RA, IL6R, MCM7, NANS, NRBF2, S100A14, SELL, TAPBP
Column: Table_2.xlsx-Table_S1-Unnamed_119

Genes (14): ACVR1B, CCN2, CENPU, CXCL6, DOCK2, GBP1, IFNA17, IL10RB, IL32, LCN10, MEF2D, SCPEP1, THBS1, TOMM40
Column: Table_2.xlsx-Table_S1-Unnamed_120

Genes (14): CCN1, CDCA4, CXCL9, DOK1, IFNA21, IL11RA, IL18R1, MET, MYO1E, OSBPL10, RGS10, S100A16, SCP2, SYNE2
Column: Table_2.xlsx-Table_S1-Unnamed_121

Genes (14): CCN1, CD200, CFAP74, DEFB136, DRP2, IFITM1, IFNB1, INPP4B, KLRC4, MFGE8, MT3, MYBL2, SCD, ZNF185
Column: Table_2.xlsx-Table_S1-Unnamed_122

Genes (14): AP3B1, CXCR2, DEFA1, DEFB136, DTNB, ID2, IFNAR1, IL12RB1, MKKS, MTHFD1, MTSS1, RHOH, SCAMP2, TRABD2A
Column: Table_2.xlsx-Table_S1-Unnamed_123

Genes (13): CAMP, DEFA3, GPR183, HSPA1L, IFNAR2, IL12RB2, MNAT1, MTPN, PSMD12, RBMS1, RFXANK, SAT1, SH3BP5
Column: Table_2.xlsx-Table_S1-Unnamed_124

Genes (15): CEBPB, DEFA5, DEFB110, EFNA1, HOXB2, IL13RA1, MAL, MRPL12, MRTFB, MS4A1, MYBL2, PSMB9, PSMD6, SAMSN1, TNFSF10
Column: Table_2.xlsx-Table_S1-Unnamed_125

Genes (14): CKLF, DEFB1, EFNB1, GNA12, GZMK, IL13RA2, MRPL37, MRPL49, PSME3, RAB43, SAMHD1, SNCA, TNFRSF10D, ZC3HAV1L
Column: Table_2.xlsx-Table_S1-Unnamed_126

Genes (13): ATP13A4, DEFB103A, EMP3, GPSM3, IKBKG, IL15RA, MOB3B, MRPS16, NRIP3, PALM2AKAP2, PSMD14, SAMD9L, TNFRSF10C
Column: Table_2.xlsx-Table_S1-Unnamed_127

Genes (12): CLEC4M, DEFB104A, ENPEP, EZR, GIPC1, IL2RB, ITPKB, MMP11, MRPS28, NKG7, S1PR1, TNFRSF10B
Column: Table_2.xlsx-Table_S1-Unnamed_128

Paper: PMC8503558 (part 2 of 3)
